Paper: PMC6941977
Gene lists read by software from the paper's tables and supplementary files (Rummagene). Names were converted to human gene symbols, whatever the organism studied; row order is not kept.

Column: 41467_2019_13831_MOESM11_ESM.xlsx-Supplementary_Data_10-Supplementary_Data_10_Replication_of_previously_reported_pQTMs_Ahsan_et_al
Caption: replicated the essential associations on the overlapping marker set (Supplementary Note 1; Supplementary Data **10**)  Supplementary Data 10
Genes (26): AGER CCL19 CCL24 CCL4L1 CX3CL1 CXCL1 CXCL11 CXCL13 DKK1 ESM1 FGF23 FLT3LG FST HBEGF IL17RB IL6R MDK MIA MICA PGF PLAT RETN SRC TNFRSF1A TNFRSF4 VEGFA

Column: 41467_2019_13831_MOESM9_ESM.xlsx-Supplementary_Data_8-Unnamed_5
Caption: To identify the biological processes that may be related to these 9**8**  Supplementary Data 8
Genes (14): AHRR BATF2 CEL CREBBP GABBR1 IGF1R ITGB4 LPCAT3 NLRC5 PRDM2 PRKCZ PTGDR2 ZBTB22 ZBTB48

Column: 41467_2019_13831_MOESM2_ESM.xlsx-Supplementary_Data_1-Supplementary_Data_1_Annotation_of_1_123_SOMAmer_probes
Caption: After stringent quality control, we analyzed 470,837 CpG sites for epigenome-wide associations with **1**  Supplementary Data 1
Genes (1042): A2M ABL1 ABL2 ACAN ACE2 ACP1 ACP5 ACVR1B ACVRL1 ACY1 ADAM12 ADAM9 ADAMTS1 ADAMTS13 ADAMTS15 ADAMTS4 ADAMTS5 ADCYAP1 ADGRE2 ADGRG5 ADIPOQ ADSL AFM AGER AGR2 AGRP AGT AHSG AIF1 AIMP1 AIP AK1 AKR1A1 AKR7A2 ALB ALCAM ALPL AMH AMN ANG ANGPT1 ANGPT2 ANGPT4 ANGPTL3 ANGPTL4 ANP32B ANXA1 ANXA2 ANXA6 APCS APOB APOD APOE APP AREG ARG1 ARID3A ARPP19 ARSA ARSB ARTN ASAH2 ASGR1 ATP5F1B AURKA AURKB AZU1 B2M BCAM BCAN BCAR3 BCL2 BCL2A1 BCL2L1 BDNF BGN BIRC3 BIRC5 BIRC7 BMP1 BMP10 BMP6 BMP7 BMPER BMPR1A BMPR2 BMX BOC BPI BRF1 BSG BST1 BTK C1QBP C1R C1S C2 C3 C5 C6 C7 C9 CA1 CA10 CA13 CA2 CA3 CA4 CA6 CA7 CA9 CADM1 CADM3 CALR CAMK1 CAMK1D CAMK2A CAMK2B CAMK2D CAMKK1 CAPG CASP10 CASP2 CASP3 CAST CAT CBX5 CCDC80 CCL1 CCL11 CCL13 CCL14 CCL15 CCL16 CCL17 CCL18 CCL19 CCL2 CCL20 CCL21 CCL22 CCL23 CCL24 CCL25 CCL27 CCL28 CCL3 CCL3L1 CCL4L1 CCL5 CCL7 CCL8 CCN2 CCN4 CCNB1 CD109 CD163 CD200 CD200R1 CD207 CD209 CD22 CD226 CD27 CD274 CD300C CD33 CD36 CD4 CD40LG CD48 CD55 CD5L CD70 CD80 CD84 CD86 CDC37 CDC42BPB CDH1 CDH12 CDH15 CDH2 CDH3 CDH5 CDH6 CDKN1B CDNF CDON CFB CFC1 CFD CFH CFHR5 CFI CFL1 CFP CHEK1 CHEK2 CHIT1 CHL1 CHRDL1 CHST15 CHST2 CHST6 CKAP2 CKB CKM CLEC11A CLEC1B CLEC4M CLEC7A CLIC1 CLU CMA1 CMPK1 CNDP1 CNDP2 CNTF CNTFR CNTN1 CNTN2 CNTN4 CNTN5 COL18A1 COL23A1 COL8A1 COLEC11 COLEC12 COMMD7 COTL1 CPB2 CPE CPNE1 CRIPTO CRISP3 CRK CRLF2 CRP CRTAM CSF1 CSF1R CSF2 CSF3 CSF3R CSK CSNK2A1 CST1 CST2 CST3 CST4 CST5 CST6 CST7 CTF1 CTLA4 CTSA CTSB CTSC CTSD CTSE CTSG CTSH CTSS CTSV CTSZ CX3CL1 CXCL1 CXCL10 CXCL11 CXCL12 CXCL13 CXCL16 CXCL5 CXCL6 CXCL8 CYCS CYP3A4 DAPK2 DBNL DCN DCTN2 DCTPP1 DDC DDR1 DDR2 DDX19B DHH DIABLO DKK1 DKK3 DKK4 DKKL1 DLL1 DLL4 DMP1 DNAJB1 DNAJC19 DPP7 DPT DSC3 DSG1 DSG2 DUSP3 DYNLL1 DYNLRB1 DYRK3 ECE1 ECM1 EDA EDA2R EDAR EEF1B2 EFNA4 EFNA5 EFNB3 EGFR EHMT2 EIF4A3 EIF4EBP2 EIF4G2 EIF5 EIF5A ELANE ENG ENPP7 ENTPD1 ENTPD3 ENTPD5 EPB41 EPHA1 EPHA10 EPHA2 EPHA3 EPHA5 EPHB2 EPHB4 EPHB6 EPO EPOR EPS15L1 ERAP1 ERBB2 ERBB3 ERBB4 EREG ERP29 ESAM ESD ESM1 ESR1 ETHE1 F10 F11 F2 F3 F5 F7 F9 FABP3 FABP5 FAM107A FAM107B FAP FASLG FCAR FCER2 FCGR1A FCGR3B FCN1 FCN2 FCN3 FCRL3 FER FETUB FGF1 FGF10 FGF12 FGF16 FGF17 FGF18 FGF19 FGF2 FGF20 FGF23 FGF4 FGF5 FGF6 FGF7 FGF8 FGF9 FGFR1 FGFR2 FGFR3 FGFR4 FGG FGR FLRT1 FLT3 FLT3LG FLT4 FN1 FOLH1 FRZB FST FSTL3 FUT3 FUT5 FYN GAPDH GAS1 GCG GCKR GDF11 GDF2 GDF5 GDF9 GDI2 GFAP GFRA1 GFRA2 GFRA3 GHR GNLY GNS GOT1 GP1BA GP6 GPC2 GPC3 GPC5 GPI GPNMB GPT GRAP2 GREM1 GRK2 GRN GSN GSTA3 GSTP1 GZMA GZMB GZMH H1-2 H2AZ1 HAMP HAPLN1 HAT1 HAVCR2 HBEGF HCK HDAC8 HDGFL2 HGF HGFAC HIBADH HINT1 HIPK3 HJV HMGB1 HMGCR HMOX2 HNRNPA2B1 HNRNPAB HNRNPK HP HPGD HPX HRG HS6ST1 HSD17B1 HSD17B10 HSPA1A HSPA8 HSPD1 HTRA2 IBSP ICAM1 ICAM2 ICAM3 ICAM5 ICOSLG IDE IDS IDUA IFNA2 IFNG IFNGR1 IFNL1 IFNL2 IGF1 IGF1R IGF2R IGFBP1 IGFBP2 IGFBP3 IGFBP4 IGFBP5 IGFBP6 IGFBP7 IL10 IL10RB IL11 IL11RA IL12RB1 IL12RB2 IL13 IL13RA1 IL15RA IL16 IL17A IL17B IL17D IL17F IL17RA IL17RB IL17RC IL17RD IL18BP IL18R1 IL18RAP IL19 IL1A IL1B IL1R1 IL1RAP IL1RAPL2 IL2 IL20 IL20RA IL22 IL22RA1 IL22RA2 IL23R IL24 IL25 IL27RA IL2RA IL2RG IL3 IL33R IL34 IL36R IL37 IL3RA IL4 IL4R IL5 IL5RA IL6 IL6R IL6ST IL7 IL7R IMPDH1 IMPDH2 ING1 INHBA INS INSR ITIH4 JAG1 JAG2 JAK2 JAM2 JAM3 JAML KAT6A KDR KIF23 KIR2DL4 KIR3DL2 KIR3DS1 KIRREL3 KIT KLK11 KLK12 KLK13 KLK14 KLK3 KLK4 KLK5 KLK6 KLK7 KLK8 KLKB1 KLRF1 KLRK1 KNG1 KPNA2 KPNB1 KRAS KREMEN2 KRT18 KYNU L1CAM LAG3 LAYN LCK LCMT1 LCORL LDHB LEP LEPR LGALS2 LGALS3 LGALS3BP LGALS4 LGALS8 LGMN LIFR LILRB1 LILRB2 LIN7B LMNB1 LPO LRIG3 LRP8 LRPAP1 LRRTM1 LRRTM3 LSAMP LTA LTA4H LTBR LTF LY86 LY9 LYN LYVE1 LYZ MAP2K1 MAP2K2 MAP2K4 MAPK1 MAPK11 MAPK12 MAPK13 MAPK14 MAPK3 MAPK8 MAPK9 MAPKAPK2 MAPKAPK3 MAPKAPK5 MAPT MASP1 MATK MATN2 MATN3 MB MBD4 MBL2 MDH1 MDK MDM2 MED1 MEPE MET METAP1 METAP2 MFGE8 MFRP MIA MICA MICB MIF MMEL1 MMP1 MMP10 MMP12 MMP13 MMP14 MMP16 MMP17 MMP2 MMP3 MMP7 MMP8 MMP9 MPL MPO MRC1 MRC2 MSLN MSN MSR1 MST1 MST1R NAAA NACA NAGK NAMPT NANOG NAPA NBL1 NCAM1 NCK1 NCR1 NCR2 NCR3 NGF NID1 NID2 NLGN4X NME1 NME2 NMT1 NOTCH1 NOTCH2 NOTCH3 NPPA NPPB NR1D1 NR3C1 NRCAM NRP1 NRXN1 NRXN3 NSFL1C NTF3 NTF4 NTN4 NTRK1 NTRK2 NTRK3 NUDCD3 NXPH1 OCIAD1 OLFM4 OLR1 OMD OPCML OSM P4HB PA2G4 PAFAH1B2 PAK3 PAK5 PAK6 PAPPA PARK7 PCNA PCSK7 PCSK9 PDCD1LG2 PDE11A PDE2A PDE3A PDE4D PDE5A PDE7A PDE9A PDGFA PDGFB PDGFC PDGFRB PDIA3 PDK1 PDPK1 PDXP PEBP1 PECAM1 PES1 PF4 PFDN5 PGAM1 PGD PGF PGK1 PGLYRP1 PI3 PIGR PIK3CG PIM1 PKM PLA2G10 PLA2G1B PLA2G2A PLA2G2E PLA2G5 PLA2G7 PLAT PLAU PLAUR PLCG1 PLG PLK1 PLXNC1 POMC PON1 POR POSTN PPA1 PPBP PPIA PPIB PPID PPIE PPIF PPP3R1 PPY PRDX1 PRDX5 PRDX6 PRKACA PRKCA PRKCB PRKCD PRKCG PRKCI PRKCQ PRKCZ PRL PRLR PROC PROK1 PROS1 PRSS1 PRSS2 PRSS22 PRSS27 PRSS3 PRTN3 PSMA1 PSMA2 PSMA6 PSMD7 PSME1 PSME3 PSPN PTEN PTGS2 PTH PTHLH PTK2 PTK6 PTN PTPN1 PTPN11 PTPN2 PTPN6 PYY RAC1 RAD51 RAN RARRES2 RASA1 RB1 RBM39 RBP4 RELT REN RET RETN RGMA RGMB ROBO2 ROBO3 ROR1 RPS27A RPS3 RPS6KA3 RPS6KA5 RPS7 RPSA RSPO2 RTN4 RTN4R S100A9 SAA1 SBDS SCARB2 SCARF1 SCARF2 SCGB2A1 SCT SELE SELL SELP SEMA3A SEMA3E SEMA6A SERPINA1 SERPINA3 SERPINA4 SERPINA5 SERPINA6 SERPINA7 SERPINC1 SERPIND1 SERPINE1 SERPINE2 SERPINF2 SERPING1 SET SEZ6L2 SFN SFRP1 SFTPD SGTA SH2D1A SHBG SHC1 SHH SIGLEC1 SIGLEC14 SIGLEC6 SIGLEC7 SIGLEC9 SIRT2 SKP1 SLAMF6 SLAMF7 SLC25A18 SLITRK5 SLPI SMPDL3A SNRPF SNX4 SOD1 SOD2 SORCS2 SPARC SPARCL1 SPHK1 SPHK2 SPINT1 SPINT2 SPOCK1 SPOCK2 SPON1 SPTAN1 SRC SSRP1 SST STAB2 STC1 STIP1 STK16 STK17B STX1A SYNCRIP TACSTD2 TBK1 TBP TEC TEK TF TFF3 TFPI TG TGFB1 TGFB2 TGFB3 TGFBI TGFBR2 TGFBR3 TGM3 THBS1 THBS2 THBS4 TIE1 TIMP1 TIMP2 TIMP3 TK1 TKT TLR2 TMPRSS15 TNC TNF TNFAIP6 TNFRSF10A TNFRSF11A TNFRSF11B TNFRSF12A TNFRSF13B TNFRSF13C TNFRSF14 TNFRSF17 TNFRSF18 TNFRSF19 TNFRSF1A TNFRSF1B TNFRSF21 TNFRSF25 TNFRSF4 TNFRSF6B TNFRSF8 TNFRSF9 TNFSF11 TNFSF12 TNFSF13B TNFSF14 TNFSF15 TNFSF18 TNFSF4 TNFSF8 TNFSF9 TNNI2 TNNI3 TOP1 TPI1 TPM1 TPM2 TPO TPSB2 TPSG1 TPT1 TSLP TXNDC12 TYK2 TYMS TYRO3 UBE2I UBE2L3 UBE2N UCHL1 UFC1 UFM1 ULBP1 ULBP2 ULBP3 UNC5C UNC5D VCAM1 VEGFA VEGFC VIP VTA1 VWF WFIKKN1 WFIKKN2 WIF1 WNT7A XCL1 XPNPEP1 XRCC6 YES1 ZAP70

Column: 41467_2019_13831_MOESM12_ESM.xlsx-Supplementary_Data_11-Unnamed_1
Caption: with proteins measured using the Olink platform7, NLRC5 methylation (cg07839457) was associated with CXCL9, CXCL**11**  Supplementary Data 11
Genes (35): APOB B2M BMP1 CD163 CD300C CD48 CD5L CSF1R CST3 CTSB CXCL10 CXCL11 CXCL12 CXCL16 EDA EGFR F11 FCGR3B GNLY GZMA HJV IL18BP KLRK1 LAG3 LY9 MATN2 MICB NAGK SELL SLAMF6 TIMP1 TNFRSF1B TNFSF13B TNFSF8 VCAM1

Column: 41467_2019_13831_MOESM5_ESM.xlsx-Supplementary_Data_4-Unnamed_1
Caption: number of pQTMs identified at the respective discovery step. In all, 12,606 of the 38,**4**  Supplementary Data 4
Genes (9): AHRR C4A CLEC11A GP1BA ICAM5 NLRC5 PAPPA PRTN3 SIGLEC5

Column: 41467_2019_13831_MOESM5_ESM.xlsx-Supplementary_Data_4-Unnamed_15
Caption: number of pQTMs identified at the respective discovery step. In all, 12,606 of the 38,**4**  Supplementary Data 4
Genes (14): B2M CD163 CD48 CLEC11A CXCL10 CXCL11 FCGR3B GP1BA ICAM5 LAG3 PAPPA PIGR PRTN3 SIGLEC14

Column: 41467_2019_13831_MOESM5_ESM.xlsx-Supplementary_Data_4-Unnamed_23
Caption: number of pQTMs identified at the respective discovery step. In all, 12,606 of the 38,**4**  Supplementary Data 4
Genes (36): ADISSP AHRR ANKRD11 AQP1 BATF2 CCDC47 CEL CLEC11A CLK3 CPSF4L EVL HDAC1 ICAM5 IGF1R INPP5A LPCAT3 MEGF6 METRNL MND1 NACC2 NHLRC4 NLRC5 PDLIM1 PRTN3 PTGDR2 RIPOR3 SAMD11 SFSWAP SH3PXD2A SIGLEC5 TMEM150B TMPRSS9 TRERF1 VKORC1L1 ZBTB48 ZFPM1

Column: 41467_2019_13831_MOESM5_ESM.xlsx-Supplementary_Data_4-Unnamed_56; 41467_2019_13831_MOESM5_ESM.xlsx-Supplementary_Data_4-Unnamed_57
Caption: number of pQTMs identified at the respective discovery step. In all, 12,606 of the 38,**4**  Supplementary Data 4
Genes (10): CDC42EP4 CLEC11A EXOC3 GABBR1 ICAM5 METRNL NLRC5 PRDM2 PSMB8 SH3PXD2A

Column: 41467_2019_13831_MOESM7_ESM.xlsx-Supplementary_Data_6-Unnamed_1
Caption: EWAS Atlas20, we identified 215 previously reported disease associations among numerous studies (Supplementary Data **6**)  Supplementary Data 6
Genes (8): AHRR C4A CLEC11A GP1BA ICAM5 NLRC5 PAPPA PRTN3
